Paper: PMC5392915
Source: Rummagene, which extracts columns of genes from supplementary tables. Genes are given as human symbols even where the study used another organism, and not in the table's order.

Column: 12885_2017_3252_MOESM3_ESM.xlsx-Sheet1-Supplemental_Table_3_-_ENCODE_and_EZH2_transcription_factor_overlay_significantly_associated_with_regions_of_differential_methylation_in_tumor_tissue
Caption: cancer tissues from our dataset (Fisher’s Exact Test, Bonferroni adj. p-value 7.54e-172, OR = **3**)  ENCODE and EZH2 transcription factor overlay significantly associated with regions of differential methylation in cancer tissue. A) Transcription factors enriched in the top 10,000 most significant CpGs found in gene regulatory regions with higher methylation levels in the tumor tissues. B) TCGA validation of transcription factors enriched in the top 10,000 most significant CpGs found within gene regulatory regions with higher methylation levels in the tumor tissues. C) Analysis of significant methylation sites overlaid with EZH2 binding data from an androgen-dependent (LNCaP) and an androgen-independent (LNCaP-abl) prostate cancer cell line. D) Transcription factors enriched in the top 10,000 most significant CpGs within gene regulatory regions with higher methylation in the benign-adjacent tissue. E) TCGA validation of transcription factors enriched in the top 10,000 most significant CpGs found within gene regulatory regions with higher methylation in the benign-adjacent tissue. (XLSX 45 kb)
Genes (10): CTBP2 EBF1 EZH2 FOSL1 FOXA2 GATA2 IKZF1 POLR2A SETDB1 SUZ12
